Gene lists read by software from the paper's tables and supplementary files (Rummagene). Names were converted to human gene symbols, whatever the organism studied; row order is not kept.

Genes (239): ABCA1, ABHD2, ADCY5, AFP, AKAP12, AKR1B1, ALCAM, ALDH2, ANAPC1, ANKRD1, ANKRD52, ANPEP, APOA1, APOA2, APOC3, ARHGEF3, ASS1, ATP7B, ATXN1, B3GALNT2, B3GAT3, B3GNT7, B4GAT1, BAIAP2L1, BAMBI, BCL2L11, BICC1, BMF, BMP2, BMP6, BOLA2B, BPTF, BTF3L4, C3, C5orf15, CABP7, CAD, CAMK2D, CBX2, CD81, CGA, CHPT1, CHRD, CLGN, CLU, CNTN1, COL5A3, CORO1B, CPS1, CTSD, CUX2, CXCL1, CXCL12, CYP2C9, CYP4F3, DAPK1, DECR1, DGAT2, DKK1, DKK3, DLL4, DOT1L, DSC2, DSC3, DSP, DUSP16, EFNA1, EGR1, EHD3, ELL2, EPAS1, EPHX1, ERO1B, ETNPPL, F12, F5, FABP1, FAH, FAM3C, FGA, FGB, FGG, FKBP3, FST, FZD8, G3BP2, G6PC1, GABRR2, GADD45B, GANAB, GAS2, GDF15, GJA1, GLIS3, GLP2R, GLUD1, GNB4, GPC6, GPRC5B, GPT, GPX3, GRIN2C, GSTO1, GUCY2C, HABP2, HACD3, HDAC4, HDAC9, HEG1, HELZ2, HLA-B, HLA-C, HLA-E, HMGA1, HPX, HSPB8, HSPG2, IER3IP1, IFI35, IFI6, IFIT1, IFITM3, IPO5, ISCA1, ISG15, JAG1, KDM1B, KLHDC2, KMT5A, KNG1, KRT8, LAMB1, LIPC, LRP2, LRP8, MAP2K5, MKI67, MRPL49, MTTP, NAP1L2, NAP1L3, NCOR2, NID1, NT5E, NUBPL, NUP210, NUP54, OAS3, OAT, ORM1, PAPSS2, PCBD1, PEG10, PEX6, PFAS, PITX3, PLA2G12B, PLD1, PLEKHB2, POLE, POMT1, PPM1H, PPT1, PRDX4, PRKAA2, PRKDC, PSMD10, PTCH1, PTGER3, RAB5A, RCHY1, RHOF, RNF157, ROBO3, RTN4IP1, SDC1, SDHC, SEC11A, SEPTIN2, SERP1, SERPINA1, SERPINA10, SERPINA5, SERPIND1, SFXN3, SGK1, SGMS1, SIRPA, SLC25A15, SLC25A18, SLC2A2, SLC35F5, SLC6A12, SMARCC2, SNCA, SORBS1, SORT1, SREBF2, ST3GAL4, STARD3NL, STAT1, STK24, STXBP5, SULT2A1, SYT7, TAF9, TBL1XR1, TFPI, TGFBI, TGFBR2, TICRR, TM4SF5, TMX2, TMX3, TNFAIP3, TNFSF9, TP53, TPM1, TRIM23, TSC22D3, TSPAN6, TTF2, TTR, TUBA1B, TUBA1C, TXNDC11, TXNDC5, UBASH3B, UBP1, USP32, VAMP2, VARS1, VIL1, VIM, VPS41, WWTR1, XXYLT1, YEATS2, ZMIZ1
Column: 41419_2022_4953_MOESM16_ESM.xlsx-Fig_6-Figure_6A
Caption: Original Data File

Genes (238): ABCA1, ABHD2, ADCY5, AFP, AKAP12, AKR1B1, ALCAM, ALDH2, ANAPC1, ANKRD1, ANKRD52, ANPEP, APOA1, APOA2, APOC3, ARHGEF3, ASS1, ATP7B, ATXN1, B3GALNT2, B3GAT3, B3GNT7, BAIAP2L1, BAMBI, BCL2L11, BICC1, BMF, BMP2, BMP6, BOLA2B, BPTF, BTF3L4, C3, C5orf15, CABP7, CAD, CAMK2D, CBX2, CD81, CGA, CHPT1, CHRD, CLGN, CLU, CNTN1, COL5A3, CORO1B, CPS1, CTSD, CUX2, CXCL1, CXCL12, CYP2C9, CYP4F3, DAPK1, DECR1, DGAT2, DKK1, DKK3, DLL4, DOT1L, DSC2, DSC3, DSP, DUSP16, EFNA1, EGR1, EHD3, ELL2, EPAS1, EPHX1, ERO1B, ETNPPL, F12, F5, FABP1, FAH, FAM3C, FGA, FGB, FGG, FKBP3, FST, FZD8, G3BP2, G6PC1, GABRR2, GADD45B, GANAB, GAS2, GDF15, GJA1, GLIS3, GLP2R, GLUD1, GNB4, GPC6, GPRC5B, GPT, GPX3, GRIN2C, GSTO1, GUCY2C, HABP2, HACD3, HDAC4, HDAC9, HEG1, HELZ2, HLA-B, HLA-C, HLA-E, HMGA1, HPX, HSPB8, HSPG2, IER3IP1, IFI35, IFI6, IFIT1, IFITM3, IPO5, ISCA1, ISG15, JAG1, KDM1B, KLHDC2, KMT5A, KNG1, KRT8, LAMB1, LIPC, LRP2, LRP8, MAP2K5, MKI67, MRPL49, MT-CO1, MTTP, NAP1L2, NAP1L3, NCOR2, NID1, NT5E, NUBPL, NUP210, NUP54, OAS3, OAT, ORM1, PAPSS2, PCBD1, PEG10, PEX6, PFAS, PITX3, PLA2G12B, PLD1, PLEKHB2, POLE, POMT1, PPM1H, PPT1, PRDX4, PRKAA2, PRKDC, PSMD10, PTCH1, PTGER3, RAB5A, RCHY1, RHOF, RNF157, ROBO3, RTN4IP1, SDC1, SDHC, SEC11A, SERP1, SERPINA1, SERPINA10, SERPINA5, SERPIND1, SFXN3, SGK1, SGMS1, SIRPA, SLC25A15, SLC25A18, SLC2A2, SLC35F5, SLC6A12, SMARCC2, SNCA, SORBS1, SORT1, SREBF2, ST3GAL4, STARD3NL, STAT1, STK24, STXBP5, SULT2A1, SYT7, TAF9, TBL1XR1, TFPI, TGFBI, TGFBR2, TICRR, TM4SF5, TMX2, TMX3, TNFAIP3, TNFSF9, TP53, TPM1, TRIM23, TSC22D3, TSPAN6, TTF2, TTR, TUBA1B, TUBA1C, TXNDC11, TXNDC5, UBASH3B, UBP1, USP32, VAMP2, VARS1, VIL1, VIM, VPS41, WWTR1, XXYLT1, YEATS2, ZMIZ1
Column: 41419_2022_4953_MOESM16_ESM.xlsx-Fig_6-Unnamed_1
Caption: Original Data File

Genes (262): ABCA1, ABCD3, ADCY5, ADGRG5, AFP, AGAP2, AHSG, AKAP1, AKR1B1, AKTIP, ALCAM, ALDH2, AMOT, ANAPC1, ANPEP, APAF1, APOA1, APOA2, ARHGEF3, ASGR1, ATG2A, B2M, B3GNT7, BAMBI, BCL2L11, BICC1, BMAL2, BMF, BMP2, BMP6, BOLA2B, BPTF, BTF3L4, C3, C8B, CAD, CAMK2D, CBX2, CCM2, CCN1, CD46, CD47, CD70, CD81, CD99, CEBPA, CGA, CHGB, CHN1, CLGN, CLINT1, CLU, CNEP1R1, CNTN1, COL5A2, COL5A3, CORO1B, CPN1, CPS1, CTSD, CXCL1, CXCL12, CYP2C9, CYP4F3, DAPK1, DKK1, DNAJC24, DOT1L, DSC2, DSC3, DSEL, DSP, DUSP16, DUSP9, EFNA1, EGR1, EHD3, ELOVL3, ELOVL7, EPAS1, EPHX1, ERI3, ERO1B, ETNPPL, ETV1, F10, F5, FABP1, FAH, FAM3C, FANCG, FBXO43, FGA, FGB, FGG, FST, FZD8, G3BP2, GABRR2, GALNT2, GANAB, GATM, GDF15, GJA1, GLIS3, GLP2R, GLUD1, GNB4, GPC6, GPRC5C, GPT, GPX3, GSTO1, GSTP1, GXYLT1, HABP2, HACD3, HAVCR1, HCCS, HDAC4, HDAC9, HEG1, HELZ2, HLA-B, HLA-C, HMGA1, HPX, HS6ST2, HSD17B11, HSPG2, IFI35, IFI6, IFIT1, IFITM3, IGFBP1, IL6R, ISCA1, ISG15, ITPR2, IVNS1ABP, JAG1, KIF5C, KLHDC2, KMT5A, KNG1, KRT18, KRT8, LIPC, LRP2, LRP8, MAML3, MBTPS2, MINDY1, MINPP1, MKI67, MRPL33, MTTP, MYBBP1A, MYOF, NCOR2, NFKB2, NID1, NMB, NRG2, NT5E, NUBPL, NUP54, OAT, OSGIN1, OTUD4, PAPSS2, PAQR8, PDE10A, PDLIM1, PEG10, PFAS, PGF, PHOSPHO1, PLA2G12B, PLA2G2A, PLD1, POLE, POMT1, PPM1K, PPT1, PRDX4, PRKAA2, PRKDC, PTCH1, PTGER3, PTPRG, PTPRJ, RAB5A, RAB9A, RANBP3L, RCHY1, RHOF, RPUSD4, SCGN, SCN1B, SDC1, SDHC, SEC11A, SEPTIN2, SERPINA1, SERPINA5, SERPINA6, SGK1, SLC15A1, SLC17A5, SLC25A15, SLC25A18, SLC29A3, SLC2A2, SLC6A12, SLC7A1, SLC7A8, SMPD1, SNCA, SNTB1, SORBS1, SREBF2, SSR4, ST3GAL6, STAT1, STEAP2, STXBP5, TAF13, TBL1XR1, TCOF1, TENT5A, TFPI, TGFBI, TGFBR2, TMEM14B, TMX3, TP53, TPM1, TRAPPC2B, TSC22D3, TSPAN6, TSPYL4, TTC28, TTF2, TTI1, TTR, TUBA1B, TUBA1C, TXNDC11, TXNDC5, UBE2J1, UGT2B4, UNC13A, USP32, VAMP2, VARS1, VPS41, WHR1, YEATS2, ZC3H13, ZMIZ1, ZNF354A
Column: 41419_2022_4953_MOESM16_ESM.xlsx-Fig_6-Unnamed_3
Caption: Original Data File

Genes (262): ABCA1, ABCD3, ADCY5, ADGRG5, AFP, AGAP2, AHSG, AKAP1, AKR1B1, AKTIP, ALCAM, ALDH2, AMOT, ANAPC1, ANPEP, APAF1, APOA1, APOA2, ARHGEF3, ASGR1, ATG2A, B2M, B3GNT7, BAMBI, BCL2L11, BICC1, BMAL2, BMF, BMP2, BMP6, BOLA2B, BPTF, BTF3L4, C3, C8B, CAD, CAMK2D, CBX2, CCM2, CCN1, CD46, CD47, CD70, CD81, CD99, CEBPA, CGA, CHGB, CHN1, CLGN, CLINT1, CLU, CNEP1R1, CNTN1, COL5A2, COL5A3, CORO1B, CPN1, CPS1, CTSD, CXCL1, CXCL12, CYP2C9, CYP4F3, DAPK1, DKK1, DNAJC24, DOT1L, DSC2, DSC3, DSEL, DSP, DUSP16, DUSP9, EFNA1, EGR1, EHD3, ELOVL3, ELOVL7, EPAS1, EPHX1, ERI3, ERO1B, ETNPPL, ETV1, F10, F5, FABP1, FAH, FAM3C, FANCG, FBXO43, FGA, FGB, FGG, FST, FZD8, G3BP2, GABRR2, GALNT2, GANAB, GATM, GDF15, GJA1, GLIS3, GLP2R, GLUD1, GNB4, GPC6, GPRC5C, GPT, GPX3, GSTO1, GSTP1, GXYLT1, HABP2, HACD3, HAVCR1, HCCS, HDAC4, HDAC9, HEG1, HELZ2, HLA-B, HLA-C, HMGA1, HPX, HS6ST2, HSD17B11, HSPG2, IFI35, IFI6, IFIT1, IFITM3, IGFBP1, IL6R, ISCA1, ISG15, ITPR2, IVNS1ABP, JAG1, KIF5C, KLHDC2, KMT5A, KNG1, KRT18, KRT8, LIPC, LRP2, LRP8, MAML3, MBTPS2, MINDY1, MINPP1, MKI67, MRPL33, MT-CO1, MT-ND5, MTTP, MYBBP1A, MYOF, NCOR2, NFKB2, NID1, NMB, NRG2, NT5E, NUBPL, NUP54, OAT, OSGIN1, OTUD4, PAPSS2, PAQR8, PDE10A, PDLIM1, PEG10, PFAS, PGF, PHOSPHO1, PLA2G12B, PLA2G2A, PLD1, POLE, POMT1, PPM1K, PPT1, PRDX4, PRKAA2, PRKDC, PTCH1, PTGER3, PTPRG, PTPRJ, RAB5A, RAB9A, RANBP3L, RCHY1, RHOF, RPUSD4, SCGN, SCN1B, SDC1, SDHC, SEC11A, SERPINA1, SERPINA5, SERPINA6, SGK1, SLC15A1, SLC17A5, SLC25A15, SLC25A18, SLC29A3, SLC2A2, SLC6A12, SLC7A1, SLC7A8, SMPD1, SNCA, SNTB1, SORBS1, SREBF2, SSR4, ST3GAL6, STAT1, STEAP2, STXBP5, TAF13, TBL1XR1, TCOF1, TENT5A, TFPI, TGFBI, TGFBR2, TMEM14B, TMX3, TP53, TPM1, TSC22D3, TSPAN6, TSPYL4, TTC28, TTF2, TTI1, TTR, TUBA1B, TUBA1C, TXNDC11, TXNDC5, UBE2J1, UGT2B4, UNC13A, USP32, VAMP2, VARS1, VPS41, WHR1, YEATS2, ZC3H13, ZMIZ1, ZNF354A
Column: 41419_2022_4953_MOESM16_ESM.xlsx-Fig_6-Unnamed_4
Caption: Original Data File

Paper: PMC9127113
